Paper: PMC4991418
Source: Rummagene, which extracts columns of genes from supplementary tables. Genes are given as human symbols even where the study used another organism, and not in the table's order.

Column: oncotarget-07-19781.nxml--Unnamed_0
Caption: the statistical power, and then we internally validated the results by bootstrap analysis (Table **3**)  Association between SNPs (with a concordant effect in the 2 groups according to the study criteria) and pathological complete response (TRG2-5 vs TRG1), in the pooled population of patients (n = 265)TRG 1AADROSHATRBPSMAD3SMAD5TNRC6AmiR371A
Genes (11): CNOT4, CNOT6, DDX20, DGCR8, DICER1, DROSHA, SMAD2, SMAD3, SMAD5, TNRC6A, TNRC6B

Column: oncotarget-07-19781.nxml--Genes
Genes (5): DROSHA, SMAD3, SMAD5, TEAD1, TNRC6A
